Gene lists read by software from the paper's tables and supplementary files (Rummagene). Names were converted to human gene symbols, whatever the organism studied; row order is not kept.

Genes (29): ADORA1, ADORA3, AHR, ALOX5, ATP1A3, CYP1A2, CYP2C9, CYP3A4, ESR1, FTH1, HDAC1, HDAC11, HDAC3, HDAC4, KCNK3, MMP9, NFKB1, NR1I2, PDE4D, PLA2G1B, PLA2G4A, PPARG, RARA, RELA, RXRA, S1PR5, TRPV2, TRPV3, VDR
Column: v1.xml-Table_2-Predicted_Target_Gene_Symbol

Paper: PMC13708514
